Gene lists read by software from the paper's tables and supplementary files (Rummagene). Names were converted to human gene symbols, whatever the organism studied; row order is not kept.

Genes (2196): AACS, ABCC1, ABCC5, ABCF2, ABHD17C, ABHD4, ABI2, ABITRAM, ABL2, ACD, ACOT12, ACSM2A, ACSS1, ACTL6A, ACTMAP, ACTN2, ACVR1, ACYP1, ADA, ADAM12, ADAM17, ADAM19, ADAM8, ADAM9, ADAMTS10, ADAMTS17, ADAMTS9, ADAP2, ADAT2, ADGRG3, ADGRL2, ADH4, ADISSP, ADORA1, ADORA2B, ADORA3, ADRA1A, AFG2A, AGBL5, AGPAT4, AGR2, AGRN, AGTRAP, AHI1, AIF1, AKAP7, AKR1B1, AKR1B10, AKR1B15, AKR1D1, AKR7A3, ALB, ALDH3B2, ALDOB, ALMS1, ALOX5AP, ALPK1, ALYREF, AMD1, AMIGO2, AMPD3, ANGPTL4, ANKFN1, ANKRD10, ANKRD13B, ANKRD13D, ANKRD27, ANKRD44, ANKS3, ANKS6, ANKZF1, ANLN, ANO1, ANO10, ANO9, ANP32E, ANXA10, ANXA2, ANXA2R, ANXA4, ANXA5, AP1M2, AP1S2, AP1S3, AP4B1, APBA1, APH1B, APOBEC3G, ARFGEF3, ARGLU1, ARHGAP11A, ARHGAP33, ARHGAP39, ARHGAP4, ARHGAP9, ARHGEF16, ARHGEF19, ARHGEF2, ARHGEF39, ARL2, ARL4A, ARL4C, ARL6, ARL6IP6, ARMC12, ARMC9, ARMCX1, ARMCX3, ARMCX6, ARNT2, ARPC4, ASAP1, ASB6, ASCL2, ASF1A, ASF1B, ASIC1, ASIC3, ASPG, ASPH, ASPM, ASRGL1, ATAD3B, ATAD5, ATAT1, ATIC, ATM, ATN1, ATP13A2, ATP1B3, ATP6V1E2, ATP7A, ATP8B2, ATXN7L2, AUNIP, AURKB, AVIL, AXIN2, B3GALNT1, B3GALT9, B3GNT5, B4GALNT1, B4GALNT3, B4GALT6, B9D2, BAG2, BAIAP2L2, BAMBI, BARD1, BBOX1, BBS12, BBS5, BBS7, BBX, BCAS4, BCAT1, BCL10, BCL2A1, BCL2L12, BCL9, BCL9L, BEND3, BEX2, BFSP1, BHLHE41, BHMT, BICDL1, BIRC5, BIRC7, BLM, BLMH, BORA, BPIFA2, BPIFB2, BRCA1, BRD3, BRD3OS, BRIP1, BRIX1, BRSK1, BTBD8, BTF3L4, BTK, BUB1, BUB1B, BZW2, C11orf96, C12orf75, C17orf67, C1QTNF6, C1orf116, C1orf159, C1orf216, C1orf52, C1orf74, C20orf96, C2orf15, C3AR1, C3orf85, C4orf46, C5orf34, C5orf46, C5orf63, C6, C6orf52, C7, C9orf152, CA12, CA4, CA5B, CABYR, CACNB3, CAD, CAMK2B, CAMKMT, CAMSAP2, CAPG, CAPN10, CAPN8, CAPRIN2, CARD6, CARMIL1, CASP1, CASP2, CASP8, CASP8AP2, CASQ2, CASTOR2, CBFB, CBL, CBR3, CBX1, CBX2, CBX6, CCDC102A, CCDC112, CCDC137, CCDC138, CCDC14, CCDC163, CCDC18, CCDC191, CCDC198, CCDC24, CCDC34, CCDC74A, CCDC77, CCDC88A, CCDC88B, CCDC88C, CCDC93, CCDC97, CCER2, CCL16, CCL20, CCL28, CCNB1, CCNB2, CCNF, CCNG2, CCNJ, CCP110, CCRL2, CD109, CD177, CD24, CD274, CD300C, CD300LB, CD300LF, CD33, CD38, CD44, CD47, CD53, CD55, CD58, CD86, CDC20, CDC25A, CDC25B, CDC25C, CDC42BPA, CDC45, CDC6, CDC7, CDCA2, CDCA3, CDCA4, CDCA5, CDCA7, CDCA7L, CDCA8, CDCP1, CDK1, CDK16, CDK19, CDK2, CDK5R1, CDK5RAP3, CDKN2A, CDKN2B, CDKN2C, CDKN3, CDS1, CDT1, CEACAM21, CEACAM5, CELSR3, CEMIP, CENATAC, CENPA, CENPE, CENPF, CENPH, CENPI, CENPK, CENPL, CENPM, CENPN, CENPO, CENPS, CENPU, CENPW, CEP131, CEP135, CEP15, CEP162, CEP164, CEP170, CEP19, CEP55, CEP85, CEP89, CEP95, CEP97, CERS5, CFAP144, CFAP263, CFAP53, CFB, CFHR3, CGAS, CHAF1B, CHEK1, CHGA, CHIC1, CHIT1, CHML, CHMP3, CHN1, CHODL, CHORDC1, CHRNE, CHST11, CHST4, CHTF18, CIART, CIP2A, CITED4, CIZ1, CKAP2, CKAP2L, CKAP4, CKS1B, CKS2, CLASRP, CLCF1, CLDN11, CLDN4, CLDND2, CLEC2D, CLEC2L, CLEC3B, CLEC7A, CLGN, CLIC1, CLIP2, CLIP4, CLK2, CLSPN, CLSTN1, CMTM3, CMTM4, CMTM7, CNDP1, CNGA1, CNKSR1, CNNM4, CNOT6, CNOT9, CNPY4, CNTFR, CNTRL, COL11A1, COL11A2, COL22A1, COL4A5, COL7A1, COL9A2, COLEC10, COLEC12, COMMD8, COPS7B, COPS9, CORO1A, CORO2A, CORO7, COTL1, COX7B2, COXFA4L2, CPAP, CPLX2, CPNE7, CPS1, CRAMP1, CRHBP, CRIP3, CRMP1, CROCC, CRYBA4, CRYBB1, CRYBG2, CRYGS, CSAG3, CSF1, CSF3R, CSKMT, CSNK1E, CSTA, CSTF2, CSTPP1, CTAG2, CTDSPL, CTHRC1, CTLA4, CTSC, CTSG, CTSV, CTTNBP2NL, CUEDC1, CXCL1, CXCL5, CXCL8, CXXC4, CYB561D1, CYB5B, CYB5R2, CYB5R5, CYBB, CYFIP2, CYP17A1, CYP26B1, CYP27B1, CYP2A13, CYP2A6, CYP2A7, CYP2B6, CYP2C8, CYP2C9, CYP2S1, CYP3A4, CYP3A7, CYP4A11, CYP4A22, CYP4F2, CYP7A1, CYP8B1, CYRIB, CYTH4, DBF4, DBF4B, DCAF13, DCAF16, DCAF4L2, DCBLD2, DCLRE1B, DCLRE1C, DCST2, DCUN1D5, DDIAS, DDR1, DDX11, DDX60L, DEF6, DEFB132, DENND2D, DENND3, DENND4B, DEPDC1, DEPDC1B, DGUOK, DHDH, DHPS, DHX34, DHX57, DKK1, DLG3, DLG5, DLGAP5, DLK2, DMBT1, DMGDH, DMPK, DMWD, DNA2, DNAAF9, DNAH14, DNAJB4, DNAJC10, DNAJC6, DNASE1, DNASE1L3, DNER, DNM1, DNMT1, DNMT3A, DNMT3B, DOK1, DOK2, DOK3, DPCD, DPH2, DPH7, DPM2, DPY19L3, DPYS, DRAM1, DRC10, DRC8, DRC9, DSC2, DSCC1, DSG2, DSTYK, DTD1, DTL, DTX3, DTYMK, DUOX1, DUSP12, DUSP5, DUSP9, DYNC1I1, DYNC2I2, DYNLT2, DYRK1B, DYRK2, DYRK3, DZIP1, DZIP1L, E2F2, E2F3, E2F4, E2F5, E2F6, E2F7, EAF2, EBI3, ECT2, EDIL3, EEF1E1, EFCAB7, EFNA4, EGLN3, EID2B, EID3, EIF5A2, ELAPOR2, ELFN1, EME1, EMID1, EMILIN2, EML2, EMP3, ENAH, ENC1, ENKD1, ENO2, ENTPD2, ENTREP3, EOGT, EPB41L2, EPDR1, EPHB2, EPHB6, EPO, EPS8L1, EPS8L3, ERCC1, ERCC6L, EREG, ERICH2, ERP27, ERVK3-1, ESPL1, ESR1, ETNPPL, ETV1, ETV4, ETV5, EVC2, EVI2A, EVI2B, EXO1, EXOC1, EXOG, EXOSC2, EXOSC3, EXOSC5, EXTL2, EXTL3, EZH2, F9, FAAP24, FABP4, FABP5, FABP6, FABP7, FAM110A, FAM111A, FAM117B, FAM133A, FAM135A, FAM163B, FAM171A1, FAM171B, FAM177B, FAM217B, FAM221A, FAM241B, FAM24B, FAM78A, FAM89A, FANCA, FANCD2, FANCE, FANCI, FBF1, FBL, FBLN5, FBP1, FBXL19, FBXL7, FBXO30, FBXO32, FBXO43, FBXO46, FBXO5, FCER1G, FCGBP, FCGR1A, FCGR2A, FCGR3A, FCHO1, FCHSD1, FDCSP, FEN1, FERMT1, FERMT3, FETUB, FEZ2, FGD2, FGD3, FGD6, FGF2, FGFR3, FGR, FHL3, FIG4, FIGN, FIGNL1, FIRRM, FKBP14, FKTN, FLVCR1, FMNL2, FNBP1L, FNDC5, FOCAD, FOXJ1, FOXM1, FOXQ1, FRMD4A, FSTL4, FTL, FUBP1, FUT2, FUT3, FUT4, FUT8, FXYD5, FZD1, FZD2, FZD6, FZD7, G6PC1, G6PC3, G6PD, GADD45B, GAL3ST1, GAL3ST4, GALC, GALNS, GALNT10, GALNT15, GALNT6, GALNT7, GAR1, GAS2L3, GAS7, GBA3, GBGT1, GCA, GCC2, GCGR, GCLM, GCNT1, GCNT3, GCNT4, GCSH, GDF11, GDF7, GDPD1, GDPD3, GEMIN2, GFI1, GINS1, GINS2, GINS3, GINS4, GIT1, GLA, GLDN, GLIPR1, GLIS2, GLMN, GLS, GLYAT, GMCL1, GMEB1, GMIP, GNA12, GNA15, GNAL, GNB4, GNPDA1, GNPDA2, GOLGA7B, GOLGA8A, GOLGA8B, GOLM1, GOLPH3L, GORAB, GPATCH2, GPD1, GPD2, GPLD1, GPR107, GPR137B, GPR158, GPR35, GPRIN1, GPSM3, GPT, GPX2, GPX7, GRAMD1A, GRAMD1B, GRB7, GRK3, GSDMB, GSDME, GSR, GSTCD, GSTM3, GTF3C4, GTF3C6, GTSE1, GTSF1, GUCA2B, GULP1, GXYLT2, GYS2, H1-4, H2AC13, H2AX, H2AZ1, H3C10, H4C5, HACE1, HAO2, HAUS1, HAUS5, HAUS6, HAUS8, HAVCR1, HAVCR2, HCK, HCST, HDAC11, HDAC2, HDAC4, HDAC7, HDDC2, HEATR1, HELLS, HENMT1, HES6, HESX1, HEY1, HGFAC, HHIPL2, HIF1A, HILPDA, HJURP, HK2, HK3, HLA-DMB, HMGA1, HMGB2, HMGN3, HMGN4, HMGN5, HMMR, HNF1B, HNRNPA1L3, HOMER3, HOPX, HOXB13, HOXB7, HPS4, HPSE, HPX, HRCT1, HRG, HRH1, HROB, HSD17B13, HSD17B6, HSDL1, HSF2, HSF4, HSPA13, HSPA1B, HSPBAP1, IARS1, IBSP, IER3, IER5, IER5L, IFFO2, IFI16, IFI27L2, IFI44, IFNGR2, IFRD1, IFT140, IFT172, IFT52, IFT56, IFT57, IFT70A, IFT74, IFT80, IFTAP, IGF2BP1, IGF2BP2, IGF2BP3, IGLON5, IGSF3, IKBIP, IKBKE, IL11, IL17D, IL18, IL20RA, IL20RB, IL27RA, IL2RG, IL36R, IL4I1, ILDR1, ILF3, IMPDH1, INAVA, INCENP, INKA2, INPP4A, INSIG1, INTS13, IQANK1, IQCB1, IQCC, IQCE, IQGAP1, IQGAP3, IRF2BP1, ISY1, ITGA2, ITGAM, ITGAV, ITGB1BP1, ITGB2, ITGB3BP, ITM2C, IVNS1ABP, JAG1, JAK3, JPT1, JRKL, KANSL1L, KANTR, KAT2A, KATNA1, KCNB1, KCNE5, KCNJ11, KCNN4, KCTD17, KDM1A, KDM5B, KEL, KHDC4, KIAA0753, KIAA0930, KIF11, KIF12, KIF14, KIF15, KIF18A, KIF18B, KIF20A, KIF20B, KIF21B, KIF23, KIF2A, KIF2C, KIF3C, KIF4A, KIF9, KIFC1, KITLG, KLF5, KLF7, KLHDC7B, KLHL17, KLHL3, KLK4, KMT2A, KMT5A, KNTC1, KPNA2, KRABD3, KREMEN1, KRT14, KRT16, KRT17, KRT20, KRT23, KRT80, KRTCAP2, L3HYPDH, LAG3, LAIR1, LAIR2, LAMB3, LAMC1, LAMP3, LAMP5, LAMTOR4, LAPTM4B, LAPTM5, LAT2, LCAT, LCORL, LDAF1, LDHB, LEF1, LEFTY1, LENG8, LFNG, LGALS1, LGALS3, LGALS9, LHFPL2, LIF, LILRB1, LILRB4, LIMD2, LIMK1, LIMS1, LIN28B, LIN9, LIPT1, LIX1L, LMNB1, LMNB2, LMO4, LNPEP, LOX, LPAR2, LPAR5, LPCAT1, LPCAT2, LPCAT4, LRATD1, LRIF1, LRP12, LRP4, LRRC1, LRRC25, LRRC8B, LRRCC1, LSM8, LSP1, LTB, LTO1, LTV1, LY96, LYG1, LYPD1, LYPD3, LYPD6B, LZTFL1, MAB21L2, MACIR, MACROD2, MAD2L1, MAEL, MAFG, MAGEB17, MAGEC1, MAGEC2, MAGEE1, MAK16, MAML3, MAMSTR, MANBA, MAP10, MAP1LC3B2, MAP2, MAP2K6, MAP3K1, MAP3K21, MAP3K7, MAP3K8, MAP3K9, MAPK8IP3, MAPRE1, MARCHF1, MARCHF3, MARCKS, MARCKSL1, MAST2, MASTL, MATCAP1, MATN3, MCM10, MCM2, MCM3, MCM4, MCM5, MCM6, MCM7, MCM8, MCTP1, MCUB, MDFIC, MDGA1, MDK, ME1, ME3, MEAK7, MED22, MED23, MED27, MEIS1, MEIS2, MELK, METAP1D, METTL18, METTL4, METTL9, MEX3A, MFAP2, MFSD2A, MFSD6, MGAT4A, MGAT5, MICAL1, MILR1, MINDY2, MIS18BP1, MITD1, MITF, MKI67, MKS1, MLF1, MLLT3, MLLT6, MMD, MMP1, MMP10, MMP11, MMP12, MMP7, MMP9, MNDA, MNMIP1, MORN2, MPHOSPH6, MPP3, MPZ, MPZL1, MPZL3, MRAP2, MRE11, MRNIP, MROH2B, MRPL17, MRPL50, MRTO4, MSANTD2, MSANTD3, MSANTD4, MSC, MSH2, MSI2, MSMB, MSR1, MSX1, MT3, MTAP, MTBP, MTCL2, MTF2, MTFR2, MTHFD1L, MTHFD2, MTHFD2L, MTMR2, MUC1, MUC15, MX2, MYBL2, MYCN, MYL6B, MYLIP, MYO18B, MYRF, MZF1, MZT1, NAA40, NABP1, NAP1L1, NAP1L2, NASP, NAT14, NBDY, NBEAL2, NBPF15, NCAPD2, NCAPD3, NCAPG, NCAPH, NCDN, NCEH1, NCF1, NCF2, NCF4, NCKAP1L, NCKAP5L, NCS1, NDC1, NDC80, NDE1, NDOR1, NDRG3, NECTIN1, NECTIN4, NEIL3, NEK2, NEMP1, NEO1, NEURL3, NFAM1, NFE2L3, NFKBID, NFKBIE, NFKBIZ, NFXL1, NIBAN2, NLE1, NLRC4, NLRP1, NLRP11, NMB, NME1, NME7, NOL12, NOL3, NOL8, NOP56, NOX1, NPAS2, NPIPB15, NPL, NPM3, NQO1, NR0B1, NR1I2, NR2C2AP, NR6A1, NRCAM, NRGN, NRM, NRSN2, NSD2, NSMF, NT5C3A, NT5DC2, NUAK2, NUDT1, NUF2, NUMBL, NUP107, NUP188, NUP210, NUP37, NUP43, NUP62, NUP93, NUTF2, NXPE3, NXPH4, OBI1, ODF2, ODF2L, OFD1, OGDHL, OGFRL1, OGN, OIP5, OLFML2B, OLR1, ORAI2, ORC1, ORC2, ORC6, OSBP2, OSBPL3, OSBPL7, OSCAR, OSMR, OSR2, OSTM1, OTUD3, OTULINL, OXCT1, OXTR, P2RY11, P2RY6, P3H1, P3H4, PABPC1L, PACC1, PAFAH1B3, PAGE1, PAGE2B, PAK4, PALLD, PANX2, PAPSS1, PAQR8, PARD6G, PARP8, PARPBP, PARVG, PAX8, PBK, PCDHB16, PCDHB5, PCED1B, PCK1, PCLAF, PCSK5, PCYOX1L, PDCD1, PDCD2, PDCD2L, PDCD5, PDCL, PDE7A, PDE9A, PDGFC, PDGFRL, PDK1, PDK3, PDK4, PDLIM7, PDP1, PEBP4, PELI1, PES1, PET117, PFDN4, PFKFB3, PFKFB4, PFN2, PFN4, PGAP1, PGAP4, PGD, PGM2L1, PHF19, PHF21A, PHF6, PHIP, PHLDA2, PHOSPHO2, PHTF1, PHYH, PHYHIPL, PI15, PI3, PIAS3, PIERCE1, PIERCE2, PIF1, PIGS, PIK3CD, PILRB, PIMREG, PIP4P2, PIR, PIWIL4, PKD2L1, PKDCC, PKIB, PKM, PKMYT1, PKP3, PLAGL1, PLAGL2, PLAUR, PLBD1, PLCB1, PLCD3, PLEK, PLEKHA8, PLEKHB1, PLEKHB2, PLEKHG2, PLEKHO1, PLGLB2, PLK1, PLK4, PLSCR1, PLXDC1, PLXNA1, PLXNA3, PMAIP1, PMS1, PNISR, PNMA1, POC1A, POF1B, POGK, POGLUT2, POGZ, POLA1, POLA2, POLD1, POLE4, POLG2, POLQ, POLR1G, POLR2I, POLR3D, POMT2, PON1, POP1, POPDC3, POU2AF1, POU2AF3, POU2F1, POU5F1, PPARGC1A, PPIH, PPM1N, PPP1R13L, PPP1R14B, PPP1R14C, PPP1R14D, PPP1R1B, PPP1R1C, PPP1R37, PPP1R3D, PPP1R3G, PPP1R9A, PPP2R3A, PPP4R3C, PPT1, PRAG1, PRAME, PRELID2, PRKCD, PRKCI, PRMT1, PRODH, PROSER1, PROSER3, PRPF3, PRPF38A, PRPF38B, PRPF39, PRR11, PRR12, PRR19, PRR7, PRRX1, PRSS16, PRSS22, PRTFDC1, PSENEN, PSMC3IP, PSMG3, PSRC1, PTBP2, PTBP3, PTCH1, PTGER4, PTGES, PTGFRN, PTGS1, PTHLH, PTP4A3, PTPDC1, PTPN7, PTTG1, PUM3, PXYLP1, PYCARD, PYCR1, PYGB, PYGO2, PZP, QPCTL, QSER1, QTGAL, QTMAN, R3HDM1, RAB11FIP5, RAB32, RAB38, RAB3IL1, RAB42, RAB6B, RAB7B, RAB8B, RABL2A, RABL2B, RABL6, RAC2, RACGAP1, RAD18, RAD51, RAD51AP1, RAD54L, RADX, RANBP1, RAP1GAP, RAPGEFL1, RARB, RARRES1, RASAL1, RASSF6, RASSF8, RASSF9, RAVER2, RBBP8, RBL1, RBM12B, RBM24, RBMS1, RBP2, RBPJL, RCAN3, RCC2, RCOR2, RCOR3, RDH16, RDM1, RECQL4, REEP2, REEP4, RELB, RFC3, RFC4, RFPL4B, RFWD3, RFX2, RFXAP, RGL1, RGS1, RGS10, RGS16, RGS2, RHBDF2, RHEBL1, RHNO1, RHOBTB1, RHOH, RHOQ, RHOV, RHPN1, RIBC2, RIN1, RIT1, RMI1, RMI2, RNASE2, RNASE6, RNASEL, RND1, RNF144A, RNF145, RNF2, RNF217, RNF227, RNF24, RNF44, RNPS1, ROBO1, RPIA, RPL13A, RPL35A, RPL5, RPLP2, RPS10, RPS12, RPS15A, RPS16, RPS19, RPS5, RPS6KC1, RPS8, RPSA, RPSA2, RRM2, RRP12, RSRP1, RTL8A, RTN1, RTN2, RTTN, RUNX1, RUSC2, RUVBL1, S100A10, S100A11, S100A13, S100A2, S100A3, S100A4, S100A6, S100A8, S100A9, S100B, S100P, S100PBP, SAA4, SACS, SALL4, SAMD9, SAMD9L, SAMSN1, SAMTOR, SANBR, SAP30, SAPCD2, SASS6, SATB1, SAXO6, SBSPON, SCGB3A1, SCLT1, SCMH1, SCNM1, SCPEP1, SCRN1, SCTR, SCX, SDC3, SDS, SEC14L2, SEC14L6, SEL1L3, SELENOM, SELL, SEMA3E, SEMA4A, SEMA4D, SEMA4F, SENP1, SEPTIN2, SERHL2, SERPINE2, SERPINH1, SERPINI1, SET, SF3B4, SFI1, SFN, SFPQ, SFR1, SFT2D1, SGCB, SGO1, SGO2, SGPP2, SGTB, SH2B2, SH2D2A, SH3BGRL, SH3BGRL3, SH3BP1, SHCBP1, SHISA4, SHKBP1, SHLD1, SHLD3, SHMT1, SIGLEC10, SINHCAF, SIPA1L3, SIRAL2, SIX2, SKA1, SKA3, SKP2, SLAMF8, SLC10A1, SLC10A3, SLC11A1, SLC12A2, SLC16A3, SLC16A6, SLC16A7, SLC18B1, SLC1A3, SLC1A5, SLC22A1, SLC22A10, SLC22A11, SLC22A15, SLC22A7, SLC25A12, SLC25A24, SLC25A47, SLC26A2, SLC27A5, SLC2A1, SLC2A5, SLC2A6, SLC30A3, SLC35E4, SLC35F2, SLC35G2, SLC36A1, SLC37A1, SLC37A2, SLC38A1, SLC38A5, SLC38A6, SLC39A10, SLC39A5, SLC39A6, SLC41A1, SLC44A3, SLC44A4, SLC44A5, SLC4A11, SLC4A7, SLC51A, SLC51B, SLC52A2, SLC52A3, SLC5A11, SLC60A2, SLC6A6, SLC6A9, SLC71A2, SLC75A1, SLC7A1, SLC7A11, SLC7A5, SLC7A6, SLC7A6OS, SLC7A7, SLC7A8, SLC9A1, SLC9A7, SLC9A9, SLCO1B1, SLCO2B1, SLFN12, SMAD3, SMARCAD1, SMARCD1, SMC2, SMC4, SMG9, SMIM22, SMIM24, SMIM3, SMIM30, SMKR1, SMOX, SMPX, SMS, SMURF2, SMYD3, SMYD5, SNAP25, SNAPC1, SNRPA, SNRPB, SNRPD1, SNRPD2, SNRPE, SNX20, SNX29, SNX7, SOAT1, SOWAHD, SOX12, SOX2, SOX4, SOX9, SP140, SP140L, SP4, SP5, SPACA9, SPAG16, SPATA33, SPATC1L, SPATS2, SPC24, SPC25, SPDL1, SPDYC, SPI1, SPIN3, SPIN4, SPINDOC, SPP1, SPRED1, SPRING1, SPRY4, SPTLC1, SRC, SRGAP2, SRI, SRSF11, SSB, SSR2, SSUH2, ST3GAL5, ST6GALNAC4, ST8SIA4, STARD3NL, STEAP1, STEAP2, STEAP4, STIL, STK11IP, STK26, STK36, STK39, STMN1, STON2, STOX2, STRIP2, STX1A, STX3, STX6, STX7, STXBP4, STXBP5, SUCO, SUGP2, SULT1C2, SUPT20H, SUPT3H, SUSD1, SUV39H2, SVBP, SWI5, SYCE1L, SYK, SYT1, SYT13, SYT8, TACC3, TAF1A, TALDO1, TASL, TAT, TBC1D13, TBC1D3L, TBC1D4, TBCB, TBL1XR1, TBPL1, TBX19, TBXAS1, TCEAL9, TCF3, TCN2, TCTN2, TDRKH, TEAD2, TEDC2, TES, TESC, TESMIN, TFAP4, TFDP1, TGFB2, TGFBR3L, THRSP, THUMPD2, TIA1, TIGD1, TINAG, TIPE2, TIPIN, TK1, TKT, TLCD3A, TLCD5, TLDC2, TLR2, TLR5, TM4SF1, TMA16, TMC5, TMC6, TMCC1, TMED3, TMEM106C, TMEM132A, TMEM144, TMEM158, TMEM164, TMEM165, TMEM185B, TMEM201, TMEM216, TMEM229B, TMEM234, TMEM237, TMEM243, TMEM255A, TMEM267, TMEM44, TMEM45A, TMEM51, TMEM65, TMEM69, TMEM74B, TMEM82, TMEM91, TMIGD3, TMPRSS15, TMPRSS3, TMSB10, TMSB4X, TMX3, TNFAIP6, TNFAIP8, TNFRSF11A, TNFRSF18, TNFRSF21, TNFSF13B, TNFSF15, TNFSF4, TNIK, TNNI2, TNNT1, TOMM34, TOMM40, TONSL, TOP2A, TOR4A, TOX3, TP53BP1, TP53I3, TPD52L1, TPD52L2, TPGS2, TPM4, TPX2, TRAF1, TRAF5, TRAIP, TRAM1L1, TREH, TREM2, TRIB2, TRIM16, TRIM28, TRIM32, TRIM45, TRIM54, TRIM6, TRIM71, TRIP10, TRIP13, TRMT10B, TRMT13, TRMT6, TRMU, TRNP1, TROAP, TRPC1, TRPM2, TRPS1, TSC1, TSN, TSPAN5, TSPO, TSPYL4, TTC14, TTC27, TTC32, TTC36, TTC39A, TTF1, TTF2, TTK, TTLL1, TTLL3, TTLL4, TTLL7, TTPA, TTYH1, TTYH3, TUBA1B, TUBA1C, TUBA4A, TUBB2B, TUFT1, TUG1, TUSC3, TWSG1, TXN, TXNRD1, TYRO3, TYROBP, U2AF1L4, UAP1L1, UBA2, UBALD2, UBAP2L, UBASH3B, UBE2C, UBE2D1, UBE2E3, UBE2I, UBE2Q2, UBE2S, UBE2T, UBXN11, UCHL1, UCK2, UCP2, UGT2B15, UGT3A2, UHRF1, UNC13D, UNKL, UPK1A, UPP2, UROC1, USH1C, USP1, USP21, USP37, USP46, USP54, UTP4, UTRN, VANGL1, VASP, VAT1L, VAV1, VCL, VDR, VEPH1, VEZF1, VIPR1, VNN2, VOPP1, VPS35, VPS37B, VPS72, VRK2, VSIG10L, VWA5A, WARS1, WASF1, WDCP, WDFY3, WDHD1, WDR3, WDR31, WDR35, WDR4, WDR54, WDR5B, WDR62, WDR75, WDR76, WDR77, WDR91, WHRN, WIPF1, WNT3A, WRAP53, WSB1, WWC3, WWTR1, XDH, XPNPEP2, XPO4, XPR1, XRCC2, XRCC3, XRCC4, XXYLT1, YEATS2, YJEFN3, YPEL1, ZBED5, ZBED8, ZBTB12, ZBTB24, ZBTB26, ZBTB34, ZBTB40, ZBTB41, ZBTB6, ZC2HC1A, ZC3HAV1L, ZDHHC13, ZDHHC2, ZDHHC21, ZDHHC23, ZDHHC7, ZFC3H1, ZFP30, ZFP69B, ZFP90, ZG16, ZG16B, ZIC2, ZIC5, ZMYM1, ZMYND8, ZNF100, ZNF107, ZNF112, ZNF117, ZNF124, ZNF133, ZNF14, ZNF142, ZNF146, ZNF160, ZNF185, ZNF195, ZNF202, ZNF211, ZNF213, ZNF222, ZNF224, ZNF225, ZNF226, ZNF227, ZNF229, ZNF230, ZNF234, ZNF239, ZNF248, ZNF26, ZNF260, ZNF266, ZNF267, ZNF28, ZNF280C, ZNF292, ZNF296, ZNF300, ZNF304, ZNF320, ZNF345, ZNF385A, ZNF404, ZNF415, ZNF419, ZNF426, ZNF43, ZNF432, ZNF45, ZNF461, ZNF468, ZNF480, ZNF485, ZNF486, ZNF496, ZNF506, ZNF512, ZNF514, ZNF516, ZNF518A, ZNF525, ZNF528, ZNF529, ZNF530, ZNF532, ZNF544, ZNF548, ZNF550, ZNF551, ZNF567, ZNF579, ZNF580, ZNF581, ZNF586, ZNF587, ZNF589, ZNF599, ZNF600, ZNF605, ZNF607, ZNF608, ZNF611, ZNF614, ZNF615, ZNF626, ZNF675, ZNF678, ZNF682, ZNF691, ZNF692, ZNF701, ZNF708, ZNF71, ZNF711, ZNF736, ZNF738, ZNF746, ZNF765, ZNF766, ZNF780A, ZNF780B, ZNF785, ZNF789, ZNF792, ZNF8, ZNF814, ZNF816, ZNF83, ZNF836, ZNF84, ZNF841, ZNF845, ZNF875, ZNF888, ZNF92, ZNHIT6, ZNRF3, ZP3, ZRANB2, ZSCAN12, ZSCAN18, ZSCAN30, ZSWIM4, ZSWIM5, ZUP1, ZWILCH, ZWINT
Column: 12967_2022_3630_MOESM8_ESM.xlsx-1-gene
Caption: cutoff value of |log2fold change|> 0.5 and false discovery rate (FDR) < 0.05, including 27**8**  Additional file 8: Table S1. Differentially expressed genes between high and low risk groups

Paper: PMC9531858
